Paper: PMC5517040 (part 5 of 40)
Gene lists read by software from the paper's tables and supplementary files (Rummagene). Names were converted to human gene symbols, whatever the organism studied; row order is not kept.

Column: pcbi.1005633.s004.xlsx-Table_S2-Unnamed_354
Caption: different, e.g., there were 1553 sDNB genes for adult s7, 696 for adult s5 (**S2 Table**)  sDNB and early-warning signals based on single sample.(XLSX)  Click here for additional data file
Genes (8): AIDA, LMNB2, STAG2, GTF2H5, PDCD1LG2, CTNNBL1, CHCHD2, ZDHHC3

Column: pcbi.1005633.s004.xlsx-Table_S2-Unnamed_355
Caption: different, e.g., there were 1553 sDNB genes for adult s7, 696 for adult s5 (**S2 Table**)  sDNB and early-warning signals based on single sample.(XLSX)  Click here for additional data file
Genes (8): PSMA3, TENT5A, IL1RN, A2M, CCDC88A, SNRPF, ELF4, LY6E

Column: pcbi.1005633.s004.xlsx-Table_S2-Unnamed_356
Caption: different, e.g., there were 1553 sDNB genes for adult s7, 696 for adult s5 (**S2 Table**)  sDNB and early-warning signals based on single sample.(XLSX)  Click here for additional data file
Genes (8): OSGIN2, GNA14, ST3GAL5, EML4, CLEC1A, UQCRB, CTSZ, CCN2

Column: pcbi.1005633.s004.xlsx-Table_S2-Unnamed_357
Caption: different, e.g., there were 1553 sDNB genes for adult s7, 696 for adult s5 (**S2 Table**)  sDNB and early-warning signals based on single sample.(XLSX)  Click here for additional data file
Genes (8): ANXA3, TRIM26, OSBPL1A, ARPC1A, TCIM, SLAMF7, HHEX, ISCA1

Column: pcbi.1005633.s004.xlsx-Table_S2-Unnamed_358
Caption: different, e.g., there were 1553 sDNB genes for adult s7, 696 for adult s5 (**S2 Table**)  sDNB and early-warning signals based on single sample.(XLSX)  Click here for additional data file
Genes (8): MRPS28, MEOX2, RBBP5, RSAD2, VPS9D1, SHCBP1, NAB1, ANKFY1

Column: pcbi.1005633.s004.xlsx-Table_S2-Unnamed_359
Caption: different, e.g., there were 1553 sDNB genes for adult s7, 696 for adult s5 (**S2 Table**)  sDNB and early-warning signals based on single sample.(XLSX)  Click here for additional data file
Genes (8): C1GALT1C1, RMND5B, DBR1, DNAJC15, IGSF3, IFI35, ACOT9, AMOTL2

Column: pcbi.1005633.s004.xlsx-Table_S2-Unnamed_360
Caption: different, e.g., there were 1553 sDNB genes for adult s7, 696 for adult s5 (**S2 Table**)  sDNB and early-warning signals based on single sample.(XLSX)  Click here for additional data file
Genes (7): WSB1, NDUFS5, CTBS, KIF15, UQCR11, IFIT1, UGCG

Column: pcbi.1005633.s004.xlsx-Table_S2-Unnamed_361
Caption: different, e.g., there were 1553 sDNB genes for adult s7, 696 for adult s5 (**S2 Table**)  sDNB and early-warning signals based on single sample.(XLSX)  Click here for additional data file
Genes (8): RAB3GAP1, CSTA, ATP5MF, IRAK4, SLPI, VIPAS39, ZCCHC2, RAB15

Column: pcbi.1005633.s004.xlsx-Table_S2-Unnamed_362
Caption: different, e.g., there were 1553 sDNB genes for adult s7, 696 for adult s5 (**S2 Table**)  sDNB and early-warning signals based on single sample.(XLSX)  Click here for additional data file
Genes (8): PLEK, TNFAIP6, MAP3K5, GPM6B, RHBDF2, ING3, TAF7, MRPL12

Column: pcbi.1005633.s004.xlsx-Table_S2-Unnamed_363
Caption: different, e.g., there were 1553 sDNB genes for adult s7, 696 for adult s5 (**S2 Table**)  sDNB and early-warning signals based on single sample.(XLSX)  Click here for additional data file
Genes (8): DNAJC7, FPR1, UQCR11, NLGN1, IRF1, KAT2B, SNAP23, MOB1A

Column: pcbi.1005633.s004.xlsx-Table_S2-Unnamed_364
Caption: different, e.g., there were 1553 sDNB genes for adult s7, 696 for adult s5 (**S2 Table**)  sDNB and early-warning signals based on single sample.(XLSX)  Click here for additional data file
Genes (8): GTPBP8, PSME2, MARCO, CHD1, FGG, EGR2, SMARCD3, ADSS2

Column: pcbi.1005633.s004.xlsx-Table_S2-Unnamed_365
Caption: different, e.g., there were 1553 sDNB genes for adult s7, 696 for adult s5 (**S2 Table**)  sDNB and early-warning signals based on single sample.(XLSX)  Click here for additional data file
Genes (8): WSB1, TMEM51, APOBEC3G, IFIT2, PIMREG, OAS1, CIAO2B, BST1

Column: pcbi.1005633.s004.xlsx-Table_S2-Unnamed_366
Caption: different, e.g., there were 1553 sDNB genes for adult s7, 696 for adult s5 (**S2 Table**)  sDNB and early-warning signals based on single sample.(XLSX)  Click here for additional data file
Genes (8): TNFSF12, NOD2, RPS6KA5, TMEM123, XRCC4, HYPK, ECI1, KIAA0040

Column: pcbi.1005633.s004.xlsx-Table_S2-Unnamed_367
Caption: different, e.g., there were 1553 sDNB genes for adult s7, 696 for adult s5 (**S2 Table**)  sDNB and early-warning signals based on single sample.(XLSX)  Click here for additional data file
Genes (8): EGR2, CTSZ, ING1, EFNA1, RNF138, TM9SF1, SNX13, TRIM25

Column: pcbi.1005633.s004.xlsx-Table_S2-Unnamed_368
Caption: different, e.g., there were 1553 sDNB genes for adult s7, 696 for adult s5 (**S2 Table**)  sDNB and early-warning signals based on single sample.(XLSX)  Click here for additional data file
Genes (8): TNFRSF14, SPHK1, PSMC6, BEX1, IL1B, COMMD8, TLR5, FKBPL

Column: pcbi.1005633.s004.xlsx-Table_S2-Unnamed_369
Caption: different, e.g., there were 1553 sDNB genes for adult s7, 696 for adult s5 (**S2 Table**)  sDNB and early-warning signals based on single sample.(XLSX)  Click here for additional data file
Genes (8): RAB11FIP1, RABGGTA, DYNLT1, COPS2, LYRM2, FAS, PRKAG1, TRA2A

Column: pcbi.1005633.s004.xlsx-Table_S2-Unnamed_370
Caption: different, e.g., there were 1553 sDNB genes for adult s7, 696 for adult s5 (**S2 Table**)  sDNB and early-warning signals based on single sample.(XLSX)  Click here for additional data file
Genes (8): GASK1B, B4GALT5, SASH1, HAGH, OSBPL1A, TLR7, MYH10, DHRS9

Column: pcbi.1005633.s004.xlsx-Table_S2-Unnamed_371
Caption: different, e.g., there were 1553 sDNB genes for adult s7, 696 for adult s5 (**S2 Table**)  sDNB and early-warning signals based on single sample.(XLSX)  Click here for additional data file
Genes (8): DRD1, CIAO2B, NMI, PSME3IP1, KCTD12, TBC1D2B, JPT1, RBCK1

Column: pcbi.1005633.s004.xlsx-Table_S2-Unnamed_372
Caption: different, e.g., there were 1553 sDNB genes for adult s7, 696 for adult s5 (**S2 Table**)  sDNB and early-warning signals based on single sample.(XLSX)  Click here for additional data file
Genes (8): LSM6, OSBPL8, RNF114, PGGT1B, MN1, IFI44L, TMEM140, MR1

Column: pcbi.1005633.s004.xlsx-Table_S2-Unnamed_373
Caption: different, e.g., there were 1553 sDNB genes for adult s7, 696 for adult s5 (**S2 Table**)  sDNB and early-warning signals based on single sample.(XLSX)  Click here for additional data file
Genes (8): MED6, DNAJC12, GDPD5, PLAGL1, PGK1, DESI1, CDKN1C, TNFSF12

Column: pcbi.1005633.s004.xlsx-Table_S2-Unnamed_374
Caption: different, e.g., there were 1553 sDNB genes for adult s7, 696 for adult s5 (**S2 Table**)  sDNB and early-warning signals based on single sample.(XLSX)  Click here for additional data file
Genes (8): DDX3X, CIRSR, DCN, POMP, TRIM22, IRAK4, NLK, MECOM

Column: pcbi.1005633.s004.xlsx-Table_S2-Unnamed_375
Caption: different, e.g., there were 1553 sDNB genes for adult s7, 696 for adult s5 (**S2 Table**)  sDNB and early-warning signals based on single sample.(XLSX)  Click here for additional data file
Genes (8): ABTB2, CRIPT, KCTD5, KPNB1, UBE2W, C1GALT1, EIF3E, RPS27L

Column: pcbi.1005633.s004.xlsx-Table_S2-Unnamed_376
Caption: different, e.g., there were 1553 sDNB genes for adult s7, 696 for adult s5 (**S2 Table**)  sDNB and early-warning signals based on single sample.(XLSX)  Click here for additional data file
Genes (8): FZD6, EIF4G3, BAZ1A, UBE2J1, SZRD1, ANXA4, USP9Y, APOBEC3A

Column: pcbi.1005633.s004.xlsx-Table_S2-Unnamed_377
Caption: different, e.g., there were 1553 sDNB genes for adult s7, 696 for adult s5 (**S2 Table**)  sDNB and early-warning signals based on single sample.(XLSX)  Click here for additional data file
Genes (8): NR0B2, OGN, PHTF2, GLRX, GCH1, LILRA1, SRGAP2, LIPT1

Column: pcbi.1005633.s004.xlsx-Table_S2-Unnamed_378
Caption: different, e.g., there were 1553 sDNB genes for adult s7, 696 for adult s5 (**S2 Table**)  sDNB and early-warning signals based on single sample.(XLSX)  Click here for additional data file
Genes (8): P2RX4, MRPL35, MTSS1, NFIL3, IFIT1, TNFAIP6, SDHAF1, ADM

Column: pcbi.1005633.s004.xlsx-Table_S2-Unnamed_379
Caption: different, e.g., there were 1553 sDNB genes for adult s7, 696 for adult s5 (**S2 Table**)  sDNB and early-warning signals based on single sample.(XLSX)  Click here for additional data file
Genes (8): SULT1B1, TM9SF1, HPSE, TRIB2, BCL2L11, TJP1, KIAA0930, CERT1

Column: pcbi.1005633.s004.xlsx-Table_S2-Unnamed_380
Caption: different, e.g., there were 1553 sDNB genes for adult s7, 696 for adult s5 (**S2 Table**)  sDNB and early-warning signals based on single sample.(XLSX)  Click here for additional data file
Genes (8): HOXB7, NTAN1, SEC22B, OSBPL8, LAIR1, WIPI1, NBN, MAGEA11

Column: pcbi.1005633.s004.xlsx-Table_S2-Unnamed_381
Caption: different, e.g., there were 1553 sDNB genes for adult s7, 696 for adult s5 (**S2 Table**)  sDNB and early-warning signals based on single sample.(XLSX)  Click here for additional data file
Genes (8): SIVA1, PRKAG2, C2, SPHK1, ADPRH, CCNB2, RNF114, PRPF40A

Column: pcbi.1005633.s004.xlsx-Table_S2-Unnamed_382
Caption: different, e.g., there were 1553 sDNB genes for adult s7, 696 for adult s5 (**S2 Table**)  sDNB and early-warning signals based on single sample.(XLSX)  Click here for additional data file
Genes (8): MYL6, COX5B, HMGB2, TBC1D8, LIF, NDUFA1, MED28, EDEM2

Column: pcbi.1005633.s004.xlsx-Table_S2-Unnamed_383
Caption: different, e.g., there were 1553 sDNB genes for adult s7, 696 for adult s5 (**S2 Table**)  sDNB and early-warning signals based on single sample.(XLSX)  Click here for additional data file
Genes (8): MAGEA12, PGPEP1, TMED2, IFITM3, LRP12, ZC3HAV1, PRPS1, H3C3

Column: pcbi.1005633.s004.xlsx-Table_S2-Unnamed_384
Caption: different, e.g., there were 1553 sDNB genes for adult s7, 696 for adult s5 (**S2 Table**)  sDNB and early-warning signals based on single sample.(XLSX)  Click here for additional data file
Genes (8): TEP1, PDLIM5, HAS2, HERC6, CKLF, GCNT1, APOBEC3A, GLRX

Column: pcbi.1005633.s004.xlsx-Table_S2-Unnamed_385
Caption: different, e.g., there were 1553 sDNB genes for adult s7, 696 for adult s5 (**S2 Table**)  sDNB and early-warning signals based on single sample.(XLSX)  Click here for additional data file
Genes (8): GLB1L, CDC45, MERTK, GTPBP1, P2RX7, S100A9, TAF4B, SLC12A8

Column: pcbi.1005633.s004.xlsx-Table_S2-Unnamed_386
Caption: different, e.g., there were 1553 sDNB genes for adult s7, 696 for adult s5 (**S2 Table**)  sDNB and early-warning signals based on single sample.(XLSX)  Click here for additional data file
Genes (8): DNAJC13, XIAP, PLA2G4A, KANSL1L, UFC1, CENPU, TMX1, IFI30

Column: pcbi.1005633.s004.xlsx-Table_S2-Unnamed_387
Caption: different, e.g., there were 1553 sDNB genes for adult s7, 696 for adult s5 (**S2 Table**)  sDNB and early-warning signals based on single sample.(XLSX)  Click here for additional data file
Genes (8): PSMB10, EPB41L4B, CREG1, DUSP1, TYMP, OGN, ADM, IFI44

Column: pcbi.1005633.s004.xlsx-Table_S2-Unnamed_388
Caption: different, e.g., there were 1553 sDNB genes for adult s7, 696 for adult s5 (**S2 Table**)  sDNB and early-warning signals based on single sample.(XLSX)  Click here for additional data file
Genes (8): TIMM10B, UQCRH, CREG1, CALCOCO2, MICALL1, GCNT1, RNF114, RTCB

Column: pcbi.1005633.s004.xlsx-Table_S2-Unnamed_389
Caption: different, e.g., there were 1553 sDNB genes for adult s7, 696 for adult s5 (**S2 Table**)  sDNB and early-warning signals based on single sample.(XLSX)  Click here for additional data file
Genes (8): UBE2W, IGFLR1, PPM1A, CDCA8, C9orf78, CLDN17, KDSR, COX5B

Column: pcbi.1005633.s004.xlsx-Table_S2-Unnamed_390
Caption: different, e.g., there were 1553 sDNB genes for adult s7, 696 for adult s5 (**S2 Table**)  sDNB and early-warning signals based on single sample.(XLSX)  Click here for additional data file
Genes (8): TGS1, ATG7, CARD8, UTS2, AOC2, TTC33, GPC3, PSMB9

Column: pcbi.1005633.s004.xlsx-Table_S2-Unnamed_391
Caption: different, e.g., there were 1553 sDNB genes for adult s7, 696 for adult s5 (**S2 Table**)  sDNB and early-warning signals based on single sample.(XLSX)  Click here for additional data file
Genes (8): CENPN, RUBCN, S100P, DYRK1A, DDAH2, H3-4, SQOR, WSB2

Column: pcbi.1005633.s004.xlsx-Table_S2-Unnamed_392
Caption: different, e.g., there were 1553 sDNB genes for adult s7, 696 for adult s5 (**S2 Table**)  sDNB and early-warning signals based on single sample.(XLSX)  Click here for additional data file
Genes (8): NLGN1, ZNF117, ATP5PF, ATP1B3, FH, ATG3, TAP1, ELF4

Column: pcbi.1005633.s004.xlsx-Table_S2-Unnamed_393
Caption: different, e.g., there were 1553 sDNB genes for adult s7, 696 for adult s5 (**S2 Table**)  sDNB and early-warning signals based on single sample.(XLSX)  Click here for additional data file
Genes (8): OAS3, EFEMP1, APOE, IFI44L, VASH2, SLC31A2, CCDC69, TMED9

Column: pcbi.1005633.s004.xlsx-Table_S2-Unnamed_394
Caption: different, e.g., there were 1553 sDNB genes for adult s7, 696 for adult s5 (**S2 Table**)  sDNB and early-warning signals based on single sample.(XLSX)  Click here for additional data file
Genes (8): HMBS, PLAGL1, NSL1, RAB32, CLEC2B, KCNE5, ROCK2, KIF20A

Column: pcbi.1005633.s004.xlsx-Table_S2-Unnamed_395
Caption: different, e.g., there were 1553 sDNB genes for adult s7, 696 for adult s5 (**S2 Table**)  sDNB and early-warning signals based on single sample.(XLSX)  Click here for additional data file
Genes (7): PLAAT4, TLK2, ANXA1, ELF1, H3C4, C1GALT1C1, MDK

Column: pcbi.1005633.s004.xlsx-Table_S2-Unnamed_396
Caption: different, e.g., there were 1553 sDNB genes for adult s7, 696 for adult s5 (**S2 Table**)  sDNB and early-warning signals based on single sample.(XLSX)  Click here for additional data file
Genes (8): APOH, CFH, H4C8, COMMD10, PFKM, FLVCR2, UBA6, ZNF207

Column: pcbi.1005633.s004.xlsx-Table_S2-Unnamed_397
Caption: different, e.g., there were 1553 sDNB genes for adult s7, 696 for adult s5 (**S2 Table**)  sDNB and early-warning signals based on single sample.(XLSX)  Click here for additional data file
Genes (8): DHRS12, NPC2, TRIM21, TYMP, HECTD3, WNT2B, NEIL3, PLAC8

Column: pcbi.1005633.s004.xlsx-Table_S2-Unnamed_398
Caption: different, e.g., there were 1553 sDNB genes for adult s7, 696 for adult s5 (**S2 Table**)  sDNB and early-warning signals based on single sample.(XLSX)  Click here for additional data file
Genes (8): VEGFA, ATG3, IFI27, AKR1A1, C3, CDK17, PSEN2, CD28

Column: pcbi.1005633.s004.xlsx-Table_S2-Unnamed_399
Caption: different, e.g., there were 1553 sDNB genes for adult s7, 696 for adult s5 (**S2 Table**)  sDNB and early-warning signals based on single sample.(XLSX)  Click here for additional data file
Genes (8): CTBS, COX7A2, NEU1, TRIM26, SOAT2, THAP10, SECTM1, NDUFA2

Column: pcbi.1005633.s004.xlsx-Table_S2-Unnamed_400
Caption: different, e.g., there were 1553 sDNB genes for adult s7, 696 for adult s5 (**S2 Table**)  sDNB and early-warning signals based on single sample.(XLSX)  Click here for additional data file
Genes (7): REG1B, EIF2AK1, SLC17A5, C2, SFT2D2, JAK2, GMFB

Column: pcbi.1005633.s004.xlsx-Table_S2-Unnamed_401
Caption: different, e.g., there were 1553 sDNB genes for adult s7, 696 for adult s5 (**S2 Table**)  sDNB and early-warning signals based on single sample.(XLSX)  Click here for additional data file
Genes (8): RNF114, EXT1, C1GALT1, DRAP1, PSMB9, NKIRAS2, RAI14, CIAO2B

Column: pcbi.1005633.s004.xlsx-Table_S2-Unnamed_402
Caption: different, e.g., there were 1553 sDNB genes for adult s7, 696 for adult s5 (**S2 Table**)  sDNB and early-warning signals based on single sample.(XLSX)  Click here for additional data file
Genes (8): GIMAP4, IPO8, SPATS2, TMEM62, GMPR, ARFIP1, NENF, DNAJC13

Column: pcbi.1005633.s004.xlsx-Table_S2-Unnamed_403
Caption: different, e.g., there were 1553 sDNB genes for adult s7, 696 for adult s5 (**S2 Table**)  sDNB and early-warning signals based on single sample.(XLSX)  Click here for additional data file
Genes (8): C1QB, OLFML3, CLEC4A, TOR3A, EPHB1, C12orf43, ATP5F1C, ZCCHC2

Column: pcbi.1005633.s004.xlsx-Table_S2-Unnamed_404
Caption: different, e.g., there were 1553 sDNB genes for adult s7, 696 for adult s5 (**S2 Table**)  sDNB and early-warning signals based on single sample.(XLSX)  Click here for additional data file
Genes (8): ICAM1, BRCA1, PPP3R1, KCNE5, MAD2L1BP, HTRA1, TNFSF15, TRAK2

Column: pcbi.1005633.s004.xlsx-Table_S2-Unnamed_405
Caption: different, e.g., there were 1553 sDNB genes for adult s7, 696 for adult s5 (**S2 Table**)  sDNB and early-warning signals based on single sample.(XLSX)  Click here for additional data file
Genes (8): TUBB2B, UQCRH, SMCHD1, ZNF460, SERPINA2, TAP1, RO60, ECI1

Column: pcbi.1005633.s004.xlsx-Table_S2-Unnamed_406
Caption: different, e.g., there were 1553 sDNB genes for adult s7, 696 for adult s5 (**S2 Table**)  sDNB and early-warning signals based on single sample.(XLSX)  Click here for additional data file
Genes (8): YIPF5, EGR1, PIGQ, MR1, MSRB2, SERPINB1, IFIH1, GLRX

Column: pcbi.1005633.s004.xlsx-Table_S2-Unnamed_407
Caption: different, e.g., there were 1553 sDNB genes for adult s7, 696 for adult s5 (**S2 Table**)  sDNB and early-warning signals based on single sample.(XLSX)  Click here for additional data file
Genes (8): IRF5, CLEC3B, CELA3B, RAD54L, FYB1, YIPF5, CDC73, CD164

Column: pcbi.1005633.s004.xlsx-Table_S2-Unnamed_408
Caption: different, e.g., there were 1553 sDNB genes for adult s7, 696 for adult s5 (**S2 Table**)  sDNB and early-warning signals based on single sample.(XLSX)  Click here for additional data file
Genes (8): YKT6, OAS3, GNAT2, GATD3, PNMA8A, PRRG4, MYD88, LY6E

Column: pcbi.1005633.s004.xlsx-Table_S2-Unnamed_409
Caption: different, e.g., there were 1553 sDNB genes for adult s7, 696 for adult s5 (**S2 Table**)  sDNB and early-warning signals based on single sample.(XLSX)  Click here for additional data file
Genes (8): ACE2, RPIA, CRLF1, HSP90AA1, TCF4, MAFB, CDK17, EXT1

Column: pcbi.1005633.s004.xlsx-Table_S2-Unnamed_410
Caption: different, e.g., there were 1553 sDNB genes for adult s7, 696 for adult s5 (**S2 Table**)  sDNB and early-warning signals based on single sample.(XLSX)  Click here for additional data file
Genes (8): CWF19L1, ATP5MJ, STEAP4, DNAJB14, CNBP, BST1, NKIRAS2, H3C4

Column: pcbi.1005633.s004.xlsx-Table_S2-Unnamed_411
Caption: different, e.g., there were 1553 sDNB genes for adult s7, 696 for adult s5 (**S2 Table**)  sDNB and early-warning signals based on single sample.(XLSX)  Click here for additional data file
Genes (8): TM4SF1, IFNGR1, RERE, OGFOD3, S100A13, SNX2, H4C8, EDNRB

Column: pcbi.1005633.s004.xlsx-Table_S2-Unnamed_412
Caption: different, e.g., there were 1553 sDNB genes for adult s7, 696 for adult s5 (**S2 Table**)  sDNB and early-warning signals based on single sample.(XLSX)  Click here for additional data file
Genes (8): CHCHD2, EIF4EBP1, RIN2, PHACTR2, AKAP7, CP, AK1, TRIM23

Column: pcbi.1005633.s004.xlsx-Table_S2-Unnamed_413
Caption: different, e.g., there were 1553 sDNB genes for adult s7, 696 for adult s5 (**S2 Table**)  sDNB and early-warning signals based on single sample.(XLSX)  Click here for additional data file
Genes (8): MAPK14, TULP2, ADAM10, UPP1, ASNSD1, MYO10, CCDC181, CD38

Column: pcbi.1005633.s004.xlsx-Table_S2-Unnamed_414
Caption: different, e.g., there were 1553 sDNB genes for adult s7, 696 for adult s5 (**S2 Table**)  sDNB and early-warning signals based on single sample.(XLSX)  Click here for additional data file
Genes (8): PEF1, ANO10, HERC6, TMEM123, ATP5PB, DCPH1, AARS1, USP15

Column: pcbi.1005633.s004.xlsx-Table_S2-Unnamed_415
Caption: different, e.g., there were 1553 sDNB genes for adult s7, 696 for adult s5 (**S2 Table**)  sDNB and early-warning signals based on single sample.(XLSX)  Click here for additional data file
Genes (8): SNF8, STAT1, TYMP, RPS6KA4, ZNF652, SMG1, IL1R2, AURKA

Column: pcbi.1005633.s004.xlsx-Table_S2-Unnamed_416
Caption: different, e.g., there were 1553 sDNB genes for adult s7, 696 for adult s5 (**S2 Table**)  sDNB and early-warning signals based on single sample.(XLSX)  Click here for additional data file
Genes (8): NXT2, LY6E, PMVK, CD164, MX1, CDC42EP2, OSER1, MAGEC2

Column: pcbi.1005633.s004.xlsx-Table_S2-Unnamed_417
Caption: different, e.g., there were 1553 sDNB genes for adult s7, 696 for adult s5 (**S2 Table**)  sDNB and early-warning signals based on single sample.(XLSX)  Click here for additional data file
Genes (8): RIPK2, RTP4, SCPEP1, OGT, HILPDA, IFI6, GNS, TLK2

Column: pcbi.1005633.s004.xlsx-Table_S2-Unnamed_418
Caption: different, e.g., there were 1553 sDNB genes for adult s7, 696 for adult s5 (**S2 Table**)  sDNB and early-warning signals based on single sample.(XLSX)  Click here for additional data file
Genes (8): DCTN5, IL3, TULP3, ETNK1, RNF114, CD40, MRPS28, LAMTOR2

Column: pcbi.1005633.s004.xlsx-Table_S2-Unnamed_419
Caption: different, e.g., there were 1553 sDNB genes for adult s7, 696 for adult s5 (**S2 Table**)  sDNB and early-warning signals based on single sample.(XLSX)  Click here for additional data file
Genes (8): CFB, TNF, MX1, TIMM17B, MXRA5, LIMK1, STN1, CASP3

Column: pcbi.1005633.s004.xlsx-Table_S2-Unnamed_420
Caption: different, e.g., there were 1553 sDNB genes for adult s7, 696 for adult s5 (**S2 Table**)  sDNB and early-warning signals based on single sample.(XLSX)  Click here for additional data file
Genes (8): FCGR3B, COX7C, SPCS3, KYNU, FCER1G, ACVRL1, RBM3, RHBDF2

Column: pcbi.1005633.s004.xlsx-Table_S2-Unnamed_421
Caption: different, e.g., there were 1553 sDNB genes for adult s7, 696 for adult s5 (**S2 Table**)  sDNB and early-warning signals based on single sample.(XLSX)  Click here for additional data file
Genes (8): ATP6V1F, QKI, APOBEC3G, HIGD1A, ZNF423, RRAS, TIMM10, MAFF

Column: pcbi.1005633.s004.xlsx-Table_S2-Unnamed_422
Caption: different, e.g., there were 1553 sDNB genes for adult s7, 696 for adult s5 (**S2 Table**)  sDNB and early-warning signals based on single sample.(XLSX)  Click here for additional data file
Genes (8): MTHFD2, BATF, PLEKHB2, GPC5, RO60, TOP1, SSR2, CCNE2

Column: pcbi.1005633.s004.xlsx-Table_S2-Unnamed_423
Caption: different, e.g., there were 1553 sDNB genes for adult s7, 696 for adult s5 (**S2 Table**)  sDNB and early-warning signals based on single sample.(XLSX)  Click here for additional data file
Genes (8): CDV3, CUL4B, PLAGL2, TRIM25, TNFRSF1A, CD164, SERPINA6, LECT2

Column: pcbi.1005633.s004.xlsx-Table_S2-Unnamed_424
Caption: different, e.g., there were 1553 sDNB genes for adult s7, 696 for adult s5 (**S2 Table**)  sDNB and early-warning signals based on single sample.(XLSX)  Click here for additional data file
Genes (8): DNMT3B, PRKCI, SSX1, CLIC2, PRKACB, ZFYVE26, ATP5F1B, EXOSC9

Column: pcbi.1005633.s004.xlsx-Table_S2-Unnamed_425
Caption: different, e.g., there were 1553 sDNB genes for adult s7, 696 for adult s5 (**S2 Table**)  sDNB and early-warning signals based on single sample.(XLSX)  Click here for additional data file
Genes (8): C4BPB, HBG2, ETV6, IFITM1, PRND, NT5C2, LST1, SDHC

Column: pcbi.1005633.s004.xlsx-Table_S2-Unnamed_426
Caption: different, e.g., there were 1553 sDNB genes for adult s7, 696 for adult s5 (**S2 Table**)  sDNB and early-warning signals based on single sample.(XLSX)  Click here for additional data file
Genes (8): MCF2L2, FMR1, PLAAT3, OPTN, BCL10, NDUFA9, STC1, FGG

Column: pcbi.1005633.s004.xlsx-Table_S2-Unnamed_427
Caption: different, e.g., there were 1553 sDNB genes for adult s7, 696 for adult s5 (**S2 Table**)  sDNB and early-warning signals based on single sample.(XLSX)  Click here for additional data file
Genes (8): CARS2, FLT4, CD86, MEFV, PFN2, LILRB4, TLR6, DCAF11

Column: pcbi.1005633.s004.xlsx-Table_S2-Unnamed_428
Caption: different, e.g., there were 1553 sDNB genes for adult s7, 696 for adult s5 (**S2 Table**)  sDNB and early-warning signals based on single sample.(XLSX)  Click here for additional data file
Genes (8): NDUFS5, DNPEP, HNRNPH2, TRIM25, H2BC3, TMEM144, ECI1, IL1B

Column: pcbi.1005633.s004.xlsx-Table_S2-Unnamed_429
Caption: different, e.g., there were 1553 sDNB genes for adult s7, 696 for adult s5 (**S2 Table**)  sDNB and early-warning signals based on single sample.(XLSX)  Click here for additional data file
Genes (8): SGK3, ITGA4, DKK1, SPAG7, USP14, FAR2, CSGALNACT2, FKBP1A

Column: pcbi.1005633.s004.xlsx-Table_S2-Unnamed_430
Caption: different, e.g., there were 1553 sDNB genes for adult s7, 696 for adult s5 (**S2 Table**)  sDNB and early-warning signals based on single sample.(XLSX)  Click here for additional data file
Genes (8): CD68, CISD1, MEF2A, PRRG4, MET, SMCHD1, YIPF1, KCNMB1

Column: pcbi.1005633.s004.xlsx-Table_S2-Unnamed_431
Caption: different, e.g., there were 1553 sDNB genes for adult s7, 696 for adult s5 (**S2 Table**)  sDNB and early-warning signals based on single sample.(XLSX)  Click here for additional data file
Genes (8): H3C3, HOXA6, SLIT2, KCNJ2, DTL, APOBEC3G, MED6, ADPRH

Column: pcbi.1005633.s004.xlsx-Table_S2-Unnamed_432
Caption: different, e.g., there were 1553 sDNB genes for adult s7, 696 for adult s5 (**S2 Table**)  sDNB and early-warning signals based on single sample.(XLSX)  Click here for additional data file
Genes (8): CLCN5, TRIM38, BBOX1, HSP90AA1, RB1, PTPRO, MCF2L2, SIGLEC1

Column: pcbi.1005633.s004.xlsx-Table_S2-Unnamed_433
Caption: different, e.g., there were 1553 sDNB genes for adult s7, 696 for adult s5 (**S2 Table**)  sDNB and early-warning signals based on single sample.(XLSX)  Click here for additional data file
Genes (8): HIF1AN, PRMT5, SCARF1, ADAM9, IFITM3, COPS3, PHGDH, ELF4

Column: pcbi.1005633.s004.xlsx-Table_S2-Unnamed_434
Caption: different, e.g., there were 1553 sDNB genes for adult s7, 696 for adult s5 (**S2 Table**)  sDNB and early-warning signals based on single sample.(XLSX)  Click here for additional data file
Genes (8): SOBP, ACP5, UEVLD, NMI, GUCY1A1, EIF4G3, KIF23, MLH3

Column: pcbi.1005633.s004.xlsx-Table_S2-Unnamed_435
Caption: different, e.g., there were 1553 sDNB genes for adult s7, 696 for adult s5 (**S2 Table**)  sDNB and early-warning signals based on single sample.(XLSX)  Click here for additional data file
Genes (8): CHSY1, NMI, EIF1AY, CCR1, LIMCH1, SLC8A1, UPK3A, TAP2

Column: pcbi.1005633.s004.xlsx-Table_S2-Unnamed_436
Caption: different, e.g., there were 1553 sDNB genes for adult s7, 696 for adult s5 (**S2 Table**)  sDNB and early-warning signals based on single sample.(XLSX)  Click here for additional data file
Genes (8): TSPAN4, IL10, MSL3, HERC6, LCP2, PSMA6, CDH1, EXO5

Column: pcbi.1005633.s004.xlsx-Table_S2-Unnamed_437
Caption: different, e.g., there were 1553 sDNB genes for adult s7, 696 for adult s5 (**S2 Table**)  sDNB and early-warning signals based on single sample.(XLSX)  Click here for additional data file
Genes (8): RPS23, RCAN1, CBR1, TPTE, TREML2, SFT2D2, ATG3, MRPL17

Column: pcbi.1005633.s004.xlsx-Table_S2-Unnamed_438
Caption: different, e.g., there were 1553 sDNB genes for adult s7, 696 for adult s5 (**S2 Table**)  sDNB and early-warning signals based on single sample.(XLSX)  Click here for additional data file
Genes (8): IRF5, SLK, PLEKHO1, KCNJ2, NES, SDHC, MAFF, TMPRSS3

Column: pcbi.1005633.s004.xlsx-Table_S2-Unnamed_439
Caption: different, e.g., there were 1553 sDNB genes for adult s7, 696 for adult s5 (**S2 Table**)  sDNB and early-warning signals based on single sample.(XLSX)  Click here for additional data file
Genes (8): TMOD2, IFI6, NDUFB6, ADCK2, SDHC, GIMAP4, NDUFB1, SLFN12

Column: pcbi.1005633.s004.xlsx-Table_S2-Unnamed_440
Caption: different, e.g., there were 1553 sDNB genes for adult s7, 696 for adult s5 (**S2 Table**)  sDNB and early-warning signals based on single sample.(XLSX)  Click here for additional data file
Genes (8): DEGS1, MRPL3, OAS3, CARS2, CEP15, DOCK4, ZNF430, SSB

Column: pcbi.1005633.s004.xlsx-Table_S2-Unnamed_441
Caption: different, e.g., there were 1553 sDNB genes for adult s7, 696 for adult s5 (**S2 Table**)  sDNB and early-warning signals based on single sample.(XLSX)  Click here for additional data file
Genes (8): HEBP2, CYB5R3, REL, FBXO9, CDKN2D, LARP4B, TUBG1, GCA

Column: pcbi.1005633.s004.xlsx-Table_S2-Unnamed_442
Caption: different, e.g., there were 1553 sDNB genes for adult s7, 696 for adult s5 (**S2 Table**)  sDNB and early-warning signals based on single sample.(XLSX)  Click here for additional data file
Genes (8): ASGR1, CDS1, SFN, MYOF, CMKLR1, COMMD8, GGCX, SORT1

Column: pcbi.1005633.s004.xlsx-Table_S2-Unnamed_443
Caption: different, e.g., there were 1553 sDNB genes for adult s7, 696 for adult s5 (**S2 Table**)  sDNB and early-warning signals based on single sample.(XLSX)  Click here for additional data file
Genes (8): SFRP4, RIPK2, PHLDA1, EMC9, SDF2L1, ALAS2, TMED9, CUL4B

Column: pcbi.1005633.s004.xlsx-Table_S2-Unnamed_444
Caption: different, e.g., there were 1553 sDNB genes for adult s7, 696 for adult s5 (**S2 Table**)  sDNB and early-warning signals based on single sample.(XLSX)  Click here for additional data file
Genes (7): SQOR, IRF9, CD55, NECAP1, ELF4, TSNAX, ICOS
